Paper: PMC12449798
Source: Rummagene, which extracts columns of genes from supplementary tables. Genes are given as human symbols even where the study used another organism, and not in the table's order.

Column: 40104_2025_1263_MOESM1_ESM.docx-4-Abbreviation
Genes (13): FOXO1, EDN1, VEZF1, FSHR, ESR1, BAX, AR, PMAIP1, HIF1A, GAPDH, CYP11A1, FASLG, TNFSF10
